Paper: PMC11190283
Gene lists read by software from the paper's tables and supplementary files (Rummagene). Names were converted to human gene symbols, whatever the organism studied; row order is not kept.

Column: 41598_2024_Article_64901.nxml-Table_2-Dys_n_7
Genes (14): ARID1A, ARL11, CDKN2A, CFAP46, CNTNAP2, FAT2, FNBP1L, IGSF1, LAMA5, MCM3AP, PIK3CA, SCN7A, TP53, TTN

Column: 41598_2024_Article_64901.nxml-Table_2-SCC_n_14
Genes (43): A2M, ABTB1, ADAMTS2, ADGRV1, ARID1A, ARL11, ATG2A, CDKN2A, CFAP46, CNTNAP2, DMD, EVPL, FAT1, FAT2, FBXW7, FRAS1, HCN1, IGSF1, KEAP1, KIDINS220, KMT2D, KMT5A, LAMA5, MCM3AP, MUC6, NDST4, NFE2L2, NOTCH1, NRXN3, PCDHA2, PDZRN3, PHIP, PIK3CA, PPFIA2, RARG, REV3L, RYR2, SPTBN1, TP53, TRIM66, TTF2, TTN, XIRP2

Column: 41598_2024_64901_MOESM1_ESM.xlsx-Total-Gene
Genes (1068): A2M, AACS, ABCC5, ABHD12, ABTB1, ACAP3, ACKR5, ACLY, ACSF2, ACTA2, ACVR1C, ADAM11, ADAM9, ADAMTS10, ADAMTS2, ADAMTSL1, ADAP1, ADARB1, ADCY3, ADCY5, ADGRE2, ADGRG1, ADGRV1, ADHFE1, ADNP2, AFDN, AFG2A, AFG2B, AGA, AGAP3, AGBL1, AGBL4, AGMO, AGO3, AGO4, AGXT2, AHNAK, AK9, AKR7L, AKT1, ALDOA, ALKBH2, ALMS1, ALPK1, ALPK2, ANAPC7, ANGPTL7, ANKRD11, ANKRD13D, ANKRD18A, ANKRD34A, ANKRD44, ANKRD9, ANKS1B, ANKZF1, ANXA7, AOX1, AP2A1, AP4M1, APBA2, APC2, API5, APOB, APOBEC1, APP, APPL1, AQP7, ARFGEF3, ARHGAP11B, ARHGAP12, ARHGAP32, ARHGAP33, ARHGEF10L, ARHGEF15, ARHGEF17, ARHGEF40, ARID1A, ARID2, ARID5B, ARL11, ASB8, ASTN2, ATAD2, ATAD2B, ATG2A, ATM, ATP10A, ATP2A3, ATP2C1, ATP5F1B, ATP6AP1, ATRNL1, ATXN1, ATXN2, AUTS2, AVPR2, AXDND1, B3GALT6, BAG3, BAHD1, BAZ1A, BAZ2B, BCAM, BCLAF1, BCOR, BDKRB1, BDP1, BEND2, BEX2, BICD2, BICDL2, BICRA, BIRC6, BMP1, BMP2K, BNC2, BOC, BRAF, BRAP, BRDT, BRMS1L, BTK, BUB3, BYSL, C11orf24, C12orf76, C16orf54, C17orf75, C18orf63, C1QTNF3, C1S, C2CD4A, C3AR1, C8B, CACNA1E, CACNG3, CADPS, CAPN6, CAPSL, CARF, CASD1, CASK, CASR, CAT, CAVIN4, CBFA2T3, CBS, CCDC12, CCDC124, CCDC13, CCDC8, CCDC85A, CCL1, CCNI, CCT3, CCT8L2, CD1B, CD40LG, CDC27, CDC40, CDH16, CDH4, CDK11A, CDKN2A, CDNF, CDX2, CDX4, CELSR1, CEP170, CEP76, CES3, CFAP46, CFAP65, CHCT1, CHD2, CHD5, CHMP1A, CHST1, CHST2, CHST7, CIAO2A, CIBAR2, CILP2, CIRSR, CKAP2L, CLCN7, CLDN7, CLEC2D, CLEC4C, CLTC, CMPK2, CMYA5, CNDP1, CNGA4, CNKSR1, CNKSR2, CNOT1, CNOT12, CNR1, CNTNAP2, CNTRL, COL17A1, COL1A1, COL1A2, COL20A1, COL3A1, COL5A3, COL6A5, COL8A1, CORO2A, CORO6, CORO7, CPT1B, CPXCR1, CPXM2, CREB3L2, CREBBP, CRLS1, CRMP1, CRY2, CRYBG3, CSF1R, CTCF, CTDSP2, CTSC, CTTNBP2NL, CUL4A, CUL9, CXXC5, CYFIP2, CYP26A1, CYP27B1, CYP2A7, CYP2U1, DACH1, DACT1, DAG1, DAGLB, DCDC1, DCHS1, DCLK1, DCP2, DCST1, DDX46, DEF6, DEPDC1B, DHRS1, DHRS13, DHX16, DIAPH2, DIP2B, DIPK2B, DISP1, DLG3, DLG5, DMD, DNA2, DNAH12, DNAH3, DNAH5, DNAH7, DNAH8, DNAJC10, DNAJC13, DNAJC25, DNM1L, DNMT3A, DOCK8, DONSON, DOP1A, DPH7, DPP6, DRC10, DRC11, DRD4, DRP2, DSCAM, DSCAML1, DSPP, DTX3L, DUOX2, DUSP9, DYNC1H1, DYNC1I1, DYNC2I2, EDEM1, EEF2, EGR1, EHBP1L1, EIF3A, EIF4G3, ELOVL2, EMID1, EML6, EPHA2, EPHA3, EPHA4, EPHB1, ERMARD, ERVMER34-1, ERVV-2, ESF1, ESRP2, ETHE1, ETV4, EVC, EVPL, EXD3, EXOC6, EXT2, EYA3, EYS, FAM131A, FAM135A, FAM184A, FAM217A, FAM234A, FAM47E-STBD1, FANCA, FANCD2, FANCG, FAT1, FAT2, FAT3, FBN3, FBRSL1, FBXL19, FBXO24, FBXW7, FCGBP, FCGR3B, FCGRT, FFAR4, FGFR3, FGFRL1, FHIP1B, FIBCD1, FKBP6, FLG, FLII, FLT1, FNBP1L, FOXI1, FOXJ2, FOXL2, FRAS1, FREM2, FRG2C, FRMPD2, FSIP2, FUT8, FYB1, FZD3, GAB1, GABRB1, GAD1, GALNS, GALNT15, GALR3, GAREM1, GART, GCHFR, GDI2, GGNBP2, GGT1, GIN1, GLYATL1, GNAL, GPC6, GPLD1, GPR151, GPR39, GPRC5B, GRIA3, GRID2, GRIN1, GRIN2B, GRIN3B, GRM2, GRM5, GRM6, GSC, GSDMC, GTPBP4, GUF1, H1-2, H1-5, H2AJ, HAS3, HCN1, HCN3, HDLBP, HECTD1, HECW1, HEMGN, HERC1, HERC3, HGF, HHIPL1, HJURP, HLA-A, HLA-DRB1, HMCN1, HOXC8, HOXD9, HPCAL4, HRAS, HSD17B6, HSPG2, HTR5A, HUWE1, HYCC1, IGSF1, IKZF3, IL22RA1, IL23A, IL27RA, IL5RA, INCENP, INSM1, INSRR, INTS1, INTS13, IQCH, IQGAP2, IRF2BP1, IRF3, IRF5, ISM1, ITGAX, ITPR2, ITPRID2, JAG2, JAKMIP2, JOSD2, KAZN, KCNA4, KCND3, KCNG4, KCNJ3, KCNN1, KCNN4, KCNQ5, KCNT2, KCNV1, KDF1, KDM2B, KDM4C, KDM4E, KDM5C, KDM7A, KEAP1, KHDC4, KHK, KIAA0825, KIAA1210, KIDINS220, KIF16B, KIF21A, KIF2B, KIF4A, KIF5A, KIR3DL2, KIR3DL3, KLC2, KLF13, KLHL1, KLHL24, KLK3, KMT2C, KMT2D, KMT5A, KNL1, KNTC1, KRAS, KRTAP5-6, KRTAP6-3, KY, LAMA3, LAMA5, LAMC1, LARGE1, LARP1B, LATS1, LAX1, LBH, LCN10, LCOR, LCP2, LCT, LGI2, LPIN1, LRP1B, LRP2, LRRC4, LRRC4C, LRRC53, LRRC61, LRRC75B, LRRC8C, LRRTM4, LRTM2, LTBP3, LTN1, LYST, MACF1, MACROD1, MACROD2, MAGEB3, MALRD1, MAN1A1, MAN2B2, MAP1S, MAP3K21, MAP6, MAP7D3, MARVELD2, MAST1, MATK, MCM10, MCM3AP, MCM9, MDN1, MED12L, MED13, MED16, MEDAG, MEGF8, MELTF, MGA, MGAT3, MID1, MLF1, MMADHC, MMEL1, MMP26, MMRN1, MREG, MROH2B, MRPS22, MRTFB, MS4A1, MTHFR, MTMR11, MTMR8, MTO1, MUC13, MUC16, MUC6, MUL1, MVP, MYBPC2, MYH1, MYH3, MYLK2, MYO15A, MYO18A, MYO18B, MYO1B, MYO9B, MYOF, MYOM1, MYT1, NAGA, NAPRT, NBAS, NBEAL1, NCAN, NCKAP1L, NCKAP5, NCOR2, NCR1, NDOR1, NDST3, NDST4, NDUFAF3, NEGR1, NEK8, NFASC, NFE2L2, NLGN3, NLRP3, NLRP4, NLRP7, NMS, NOL4, NOMO1, NONO, NOP9, NOS3, NOTCH1, NPAP1, NPHS1, NPR1, NR5A2, NRAP, NREP, NRP1, NRXN2, NRXN3, NSUN6, NTSR2, NUFIP2, NUP133, NUP153, NUP205, NUP210L, NUP214, NUP98, NUTM1, OGT, OPN4, OR10G2, OR11H7, OR2B3, OR2L3, OR2V2, OR51B5, OR5W2, OR6B1, OR8B2, OR9Q2, OTOGL, OVCH1, P2RY10, P2RY6, P4HA1, PABPC1, PACSIN1, PACSIN2, PADI2, PAM, PANK3, PAPLN, PAQR3, PARP2, PAX6, PCCA, PCDH11Y, PCDH17, PCDH9, PCDHA2, PCDHB11, PCDHGB1, PCDHGB2, PCDHGC5, PCF11, PCK2, PCNT, PCNX1, PCSK4, PDCD11, PDE12, PDE6C, PDZRN3, PEAK1, PEG3, PGAM5, PGM2L1, PHC3, PHGDH, PHIP, PHRF1, PI15, PIBF1, PIEZO1, PIGK, PIK3AP1, PIK3CA, PIKFYVE, PIP4K2B, PITPNM1, PITRM1, PKHD1, PLAAT1, PLB1, PLCB3, PLCZ1, PLEC, PLEKHG4B, PLEKHG6, PLEKHO1, PLG, PLPP3, PLXNA1, PLXNA2, PLXNC1, PM20D2, PMS1, PNCK, PNPLA5, POC1B-GALNT4, POGZ, POLN, POLQ, POLR1B, POLR3C, POM121, POP1, PPEF2, PPFIA2, PPP1R12A, PPP1R15A, PPP1R18, PRAC1, PRAG1, PRDM2, PRDM9, PRDX4, PRIM1, PRIMPOL, PRKAA1, PRKACG, PRKCD, PROKR2, PRPF39, PRR23B, PRR5L, PRRC1, PRRC2B, PRRT3, PRSS1, PRUNE2, PSD3, PSMA4, PTCD2, PTCHD1, PTEN, PTGR1, PTPA, PTPN13, PTPN21, PTPRH, PTPRZ1, PXDNL, PXN, PZP, QSER1, RAB11FIP1, RAB6B, RABL6, RANBP17, RARG, RASAL3, RASGRF1, RASSF4, RAVER1, RB1, RBM15B, RBM39, RBM44, RBM46, RBMXL2, RC3H2, RCBTB1, REEP1, REG3G, RELN, RENBP, REP15, RETNLB, REV3L, REXO1, RGL1, RGS7, RHOJ, RHPN2, RIBC1, RIPK1, RNASEH2C, RNF123, RNF128, RNF186, RNF220, RNF5, RNPEP, RPA2, RPAP1, RPS6KA1, RUBCN, RUSC2, RXFP1, RXFP4, RYR1, RYR2, RYR3, SALL3, SAMD14, SAMD4A, SAMD9L, SC5D, SCAND1, SCIN, SCML4, SCN11A, SCN3A, SCN4A, SCN5A, SCN7A, SDC1, SDK1, SDK2, SEC14L4, SEC14L5, SEC24C, SEC31A, SELENON, SEMA4C, SEMA4D, SEMA4F, SERPINA4, SETD1B, SETD5, SEZ6L, SH2D5, SH3BP4, SH3RF2, SH3TC2, SHANK1, SHB, SHROOM2, SHROOM4, SIGLEC1, SIM1, SIN3A, SKIC2, SLC11A1, SLC13A2, SLC14A1, SLC1A4, SLC22A9, SLC25A28, SLC25A32, SLC26A5, SLC2A11, SLC2A8, SLC43A3, SLC49A3, SLC4A10, SLC4A7, SLC5A1, SLC5A5, SLC5A6, SLC60A1, SLC6A1, SLC6A3, SLC6A6, SLC8A1, SLC9A7, SLC9A9, SLCO4A1, SLF1, SLFN13, SLFN5, SLITRK3, SLK, SLX4IP, SMC1B, SMC2, SMC6, SMO, SMYD2, SNTA1, SOBP, SORCS1, SORL1, SOWAHA, SOX15, SPARCL1, SPATA16, SPDEF, SPEM2, SPMIP5, SPPL2C, SPRED3, SPTB, SPTBN1, SPTBN2, SRL, SRRT, SSH3, ST8SIA5, ST8SIA6, STK11, STK39, STOML1, STRADA, STXBP5L, SYMPK, SYNE1, SYT3, SYTL5, TACC2, TACC3, TAF5L, TANC1, TAOK3, TAS2R30, TAS2R31, TASOR, TBC1D14, TBC1D31, TBX22, TBX5, TDRD6, TEKTL1, TENM4, TET2, TEX11, TFAP2D, TGFBR2, THBS1, THOC6, THSD7A, TJP2, TK2, TLR4, TLR7, TM4SF18, TM6SF2, TM9SF2, TMEM117, TMEM132B, TMEM154, TMEM201, TMEM223, TMEM63B, TMPRSS5, TNFRSF14, TNFRSF8, TNFSF14, TNFSF4, TNNI3, TOMM7, TOR1A, TP53, TRAM2, TRAPPC2L, TRAT1, TRIM3, TRIM66, TRIML1, TRMU, TRPC1, TRPC5, TRRAP, TRUB1, TSGA10, TSHZ2, TSHZ3, TSNAXIP1, TSPAN10, TSPAN33, TSSK1B, TTBK1, TTC27, TTC3, TTC34, TTC7B, TTF2, TTLL4, TTLL5, TTN, TUBGCP5, TVP23B, TXNIP, TXNRD3, UBA2, UBA7, UBAP2L, UBD, UBE2I, UBQLN4, UBXN6, UGGT2, UGT3A1, UIMC1, UMOD, UNC13B, UNC13D, UNC45B, UNK, URGCP, USH2A, USP14, USP2, USP33, USP44, USP53, USP6, USP9X, UTP6, UTS2R, VANGL2, VCF2, VDAC3, VDR, VIRMA, VMP1, VPS41, VSTM2A, VWA3B, VWF, WAC, WASF3, WDFY3, WDFY4, WDR19, WDR6, WDR81, WDR87, WFIKKN1, WFS1, WLS, WNT8B, WNT9A, XAB2, XIRP2, XPO1, XPR1, ZBED11, ZBTB11, ZBTB42, ZCCHC18, ZEB1, ZFAT, ZFC3H1, ZFP64, ZFYVE16, ZIC1, ZIC4, ZKSCAN8, ZMAT3, ZMYM6, ZMYND8, ZNF106, ZNF134, ZNF266, ZNF275, ZNF280A, ZNF287, ZNF317, ZNF322, ZNF366, ZNF385A, ZNF462, ZNF490, ZNF501, ZNF518B, ZNF521, ZNF527, ZNF583, ZNF587, ZNF589, ZNF613, ZNF662, ZNF672, ZNF674, ZNF677, ZNF688, ZNF71, ZNF717, ZNF764, ZNF804A, ZNF835, ZNF850, ZSCAN10, ZXDC

Column: 41598_2024_64901_MOESM1_ESM.xlsx-sIP-Gene
Genes (87): AGO3, AP4M1, APPL1, AQP7, BDP1, BMP1, BUB3, C17orf75, C3AR1, CAPSL, CFAP65, CLEC2D, CNKSR1, CNR1, CORO2A, DCHS1, DCST1, EEF2, ERVV-2, EXD3, FANCD2, FYB1, GABRB1, GSC, HJURP, HOXC8, IL27RA, KHK, KIF2B, KIR3DL2, KLF13, LATS1, LRRC4, MACF1, MALRD1, MLF1, MMP26, MRPS22, MUC13, NBEAL1, NCAN, NCOR2, NCR1, NEK8, NUP210L, OR5W2, OR9Q2, PACSIN2, PADI2, PHRF1, PI15, PIP4K2B, PLB1, PLEKHG6, PLEKHO1, PLG, PPP1R15A, PSMA4, RASGRF1, REEP1, RUBCN, RYR3, SAMD9L, SCN3A, SDC1, SEMA4C, SEZ6L, SHROOM4, SLC11A1, SLC8A1, SYNE1, TAS2R30, TNFRSF14, TRUB1, TXNIP, UBXN6, UGT3A1, UNC45B, URGCP, VDAC3, VWF, WAC, XAB2, XPR1, ZFAT, ZIC4, ZNF717

Column: 41598_2024_64901_MOESM1_ESM.xlsx-cIP-Gene
Genes (176): ACKR5, ACLY, ACTA2, ACVR1C, ADAM9, ADAMTS2, ADGRV1, ADHFE1, AGBL4, AGMO, AKR7L, ANKS1B, AP2A1, APOB, APP, ARHGAP12, ATAD2, ATAD2B, ATXN1, AVPR2, BAG3, BEND2, C12orf76, C18orf63, C1QTNF3, CADPS, CAT, CCDC8, CD40LG, CDK11A, CDKN2A, CIRSR, CLEC4C, COL20A1, COL5A3, CORO6, CRY2, CYFIP2, DLG5, DMD, DNAJC25, DNM1L, DOCK8, DRC10, DTX3L, DUSP9, DYNC1H1, DYNC2I2, EDEM1, EIF4G3, EPHA4, ERVMER34-1, ESRP2, EXOC6, EYS, FAM131A, FAT1, FAT2, FFAR4, FOXJ2, FREM2, FRG2C, FSIP2, GDI2, GRIA3, GRIN1, GRIN2B, GSDMC, HAS3, HDLBP, HECTD1, HERC3, HLA-DRB1, HPCAL4, IGSF1, IL22RA1, IRF2BP1, KDM4C, KIF21A, KIR3DL3, KLC2, KLHL1, KMT5A, KNTC1, KRAS, KRTAP5-6, LARGE1, LARP1B, LCOR, LCP2, LRRC8C, LTN1, MAN2B2, MAP1S, MYO18A, MYT1, NDST3, NEGR1, NLRP4, NMS, NOTCH1, OR10G2, P2RY6, P4HA1, PABPC1, PANK3, PARP2, PCDH9, PCK2, PDCD11, PDE6C, PHIP, PIBF1, PIK3CA, PITPNM1, PLPP3, POC1B-GALNT4, PRDX4, PRKCD, PRR23B, PTCHD1, PZP, RAB11FIP1, RARG, RB1, RBM44, RENBP, REV3L, REXO1, RHOJ, RHPN2, RIPK1, RNPEP, RPA2, RYR2, SC5D, SEC14L4, SEC14L5, SEMA4F, SHROOM2, SLC49A3, SLC9A7, SMC6, SOBP, SORCS1, SOWAHA, SPEM2, SPTB, SPTBN1, STK39, TAOK3, TMEM201, TMEM223, TMPRSS5, TNFSF14, TNFSF4, TOMM7, TP53, TRAT1, TRRAP, TTC34, TTF2, TTN, TUBGCP5, USP2, USP9X, VCF2, VDR, VMP1, WDFY3, WFIKKN1, ZEB1, ZMAT3, ZNF804A, ZNF835, ZXDC

Column: 41598_2024_64901_MOESM1_ESM.xlsx-Dysplasia-Gene
Genes (361): ACKR5, ACSF2, ADAMTS10, ADGRE2, ADGRV1, ADHFE1, AFDN, AGBL1, AK9, AKR7L, ALDOA, ALKBH2, ALPK1, ANKRD11, ANKRD9, ANKS1B, AOX1, AP2A1, APC2, API5, APOB, APP, AQP7, ARFGEF3, ARHGAP33, ARHGEF10L, ARHGEF15, ARHGEF17, ARID1A, ARID5B, ARL11, ASTN2, ATAD2B, ATP10A, ATP2C1, ATP6AP1, AVPR2, BAHD1, BAZ1A, BAZ2B, BCLAF1, BCOR, BEX2, BICDL2, BOC, BRAP, BRMS1L, BYSL, C1S, C8B, CACNG3, CAT, CBFA2T3, CBS, CCDC124, CCDC13, CCNI, CCT3, CCT8L2, CD1B, CDC27, CDKN2A, CDX4, CFAP46, CHCT1, CHD5, CLEC4C, CMPK2, CMYA5, CNR1, CNTNAP2, COL1A2, COL20A1, COL3A1, COL6A5, COL8A1, CORO6, CORO7, CPT1B, CREB3L2, CREBBP, CRLS1, CRY2, CRYBG3, CTDSP2, CTSC, CYFIP2, CYP27B1, CYP2U1, DACH1, DACT1, DCLK1, DCP2, DHRS13, DIP2B, DLG3, DMD, DNAH12, DNAH3, DNAH5, DNAJC10, DNAJC13, DNM1L, DNMT3A, DOCK8, DOP1A, DPH7, DTX3L, DYNC1H1, DYNC2I2, EHBP1L1, EIF3A, EIF4G3, EPHB1, ERVMER34-1, ETHE1, EVC, EVPL, FAM184A, FAM217A, FAT1, FAT2, FBN3, FBXW7, FKBP6, FLT1, FNBP1L, FOXJ2, GAD1, GALNS, GART, GDI2, GGNBP2, GGT1, GPLD1, GRIN1, GRM6, H1-2, HAS3, HCN3, HECTD1, HGF, HLA-A, HOXD9, HRAS, HSD17B6, HUWE1, HYCC1, IGSF1, IL22RA1, INSM1, INTS13, IRF2BP1, IRF5, ISM1, ITGAX, ITPRID2, KAZN, KCNA4, KCND3, KCNN4, KDM4C, KDM5C, KEAP1, KIAA1210, KIF5A, KIR3DL3, KLHL1, KMT2C, KMT5A, KRAS, LAMA5, LCP2, LCT, LGI2, LRP1B, LRRC61, LTN1, MACROD1, MACROD2, MAP1S, MARVELD2, MCM3AP, MED13, MEDAG, MEGF8, MGA, MGAT3, MID1, MMADHC, MMRN1, MTMR11, MTMR8, MUC16, MUL1, MYO1B, NAPRT, NCKAP1L, NCKAP5, NDOR1, NDST4, NLGN3, NLRP4, NMS, NOP9, NOS3, NOTCH1, NPHS1, NPR1, NR5A2, NREP, NRXN3, NUP133, NUTM1, OR11H7, OR2L3, OR51B5, OR8B2, OVCH1, P4HA1, PACSIN1, PCDH9, PCDHGC5, PCF11, PCNX1, PDE12, PGM2L1, PIK3CA, PITPNM1, PITRM1, PLAAT1, PLCZ1, PLEKHG4B, PLPP3, POLQ, PPEF2, PPFIA2, PPP1R12A, PPP1R18, PRAG1, PRDX4, PRKACG, PRRC1, PSD3, PTCD2, PTCHD1, PTEN, PTPA, PZP, RAB11FIP1, RANBP17, RARG, RASSF4, RB1, RBM46, REG3G, RELN, RENBP, RETNLB, REV3L, RGS7, RHOJ, RNF186, RPA2, RYR2, SAMD14, SCML4, SCN3A, SCN5A, SCN7A, SEC14L4, SEC24C, SEMA4D, SEMA4F, SEZ6L, SH2D5, SH3TC2, SIN3A, SLC14A1, SLC22A9, SLC26A5, SLC43A3, SLC6A6, SLC9A7, SLC9A9, SLCO4A1, SLF1, SLFN13, SLFN5, SLITRK3, SLX4IP, SMC1B, SMYD2, SOBP, SORCS1, SORL1, SPARCL1, SPATA16, SPMIP5, SPPL2C, SPRED3, SPTBN1, ST8SIA5, STOML1, SYT3, TACC3, TAF5L, TAS2R31, TASOR, TBC1D14, TBX5, TDRD6, TET2, THBS1, THSD7A, TM4SF18, TMEM132B, TMEM201, TMPRSS5, TNFSF14, TNFSF4, TNNI3, TOR1A, TP53, TRIM66, TRRAP, TSGA10, TSHZ3, TSNAXIP1, TSSK1B, TTBK1, TTC27, TTC34, TTF2, TTN, TUBGCP5, UBA2, UBD, UBQLN4, UGGT2, UNC13B, USP6, VPS41, WDR81, WFIKKN1, WNT8B, WNT9A, XIRP2, ZEB1, ZFC3H1, ZFYVE16, ZNF106, ZNF134, ZNF275, ZNF501, ZNF583, ZNF587, ZNF672, ZNF677, ZNF688, ZSCAN10

Column: 41598_2024_64901_MOESM1_ESM.xlsx-SCC-Gene
Genes (778): A2M, AACS, ABCC5, ABHD12, ABTB1, ACAP3, ACKR5, ACSF2, ADAM11, ADAMTS10, ADAMTS2, ADAMTSL1, ADAP1, ADARB1, ADCY3, ADCY5, ADGRE2, ADGRG1, ADGRV1, ADHFE1, ADNP2, AFG2A, AFG2B, AGA, AGAP3, AGBL1, AGBL4, AGO4, AGXT2, AHNAK, AKR7L, AKT1, ALDOA, ALMS1, ALPK1, ALPK2, ANAPC7, ANGPTL7, ANKRD11, ANKRD13D, ANKRD18A, ANKRD34A, ANKRD44, ANKS1B, ANKZF1, ANXA7, AP2A1, APBA2, API5, APOB, APOBEC1, APP, ARFGEF3, ARHGAP11B, ARHGAP32, ARHGAP33, ARHGEF15, ARHGEF40, ARID1A, ARID2, ARID5B, ARL11, ASB8, ASTN2, ATAD2B, ATG2A, ATM, ATP10A, ATP2A3, ATP2C1, ATP5F1B, ATRNL1, ATXN2, AUTS2, AVPR2, AXDND1, B3GALT6, BAHD1, BAZ2B, BCAM, BCLAF1, BCOR, BDKRB1, BICD2, BICRA, BIRC6, BMP2K, BNC2, BRAF, BRAP, BRDT, BRMS1L, BTK, BYSL, C11orf24, C16orf54, C1S, C2CD4A, CACNA1E, CACNG3, CAPN6, CARF, CASD1, CASK, CASR, CAT, CAVIN4, CBFA2T3, CBS, CCDC12, CCDC85A, CCL1, CCNI, CCT3, CCT8L2, CDC27, CDC40, CDH16, CDH4, CDK11A, CDKN2A, CDNF, CDX2, CDX4, CELSR1, CEP170, CEP76, CES3, CFAP46, CHD2, CHMP1A, CHST1, CHST2, CHST7, CIAO2A, CIBAR2, CILP2, CKAP2L, CLCN7, CLDN7, CLEC4C, CLTC, CMYA5, CNDP1, CNGA4, CNKSR2, CNOT1, CNOT12, CNTNAP2, CNTRL, COL17A1, COL1A1, COL1A2, COL3A1, COL5A3, CORO6, CORO7, CPXCR1, CPXM2, CREB3L2, CREBBP, CRLS1, CRMP1, CRY2, CSF1R, CTCF, CTDSP2, CTTNBP2NL, CUL4A, CUL9, CXXC5, CYFIP2, CYP26A1, CYP27B1, CYP2A7, CYP2U1, DACH1, DAG1, DAGLB, DCDC1, DCHS1, DCLK1, DCP2, DDX46, DEF6, DEPDC1B, DHRS1, DHRS13, DHX16, DIAPH2, DIPK2B, DISP1, DMD, DNA2, DNAH7, DNAH8, DNAJC13, DNM1L, DNMT3A, DOCK8, DONSON, DOP1A, DPP6, DRC11, DRD4, DRP2, DSCAM, DSCAML1, DSPP, DTX3L, DUOX2, DYNC1H1, DYNC1I1, DYNC2I2, EGR1, EHBP1L1, EIF4G3, ELOVL2, EMID1, EML6, EPHA2, EPHA3, EPHB1, ERMARD, ERVMER34-1, ESF1, ETV4, EVC, EVPL, EXT2, EYA3, FAM135A, FAM184A, FAM234A, FAM47E-STBD1, FANCA, FANCG, FAT1, FAT2, FAT3, FBRSL1, FBXL19, FBXO24, FBXW7, FCGBP, FCGR3B, FCGRT, FGFR3, FGFRL1, FHIP1B, FIBCD1, FLG, FLII, FLT1, FOXI1, FOXJ2, FOXL2, FRAS1, FRG2C, FRMPD2, FUT8, FZD3, GAB1, GAD1, GALNS, GALNT15, GALR3, GAREM1, GCHFR, GDI2, GGT1, GIN1, GLYATL1, GNAL, GPC6, GPLD1, GPR151, GPR39, GPRC5B, GRID2, GRIN1, GRIN3B, GRM2, GRM5, GTPBP4, GUF1, H1-2, H1-5, H2AJ, HAS3, HCN1, HCN3, HECW1, HEMGN, HERC1, HHIPL1, HLA-DRB1, HMCN1, HOXD9, HSPG2, HTR5A, IGSF1, IKZF3, IL22RA1, IL23A, IL5RA, INCENP, INSRR, INTS1, INTS13, IQCH, IQGAP2, IRF2BP1, IRF3, IRF5, ISM1, ITPR2, JAG2, JAKMIP2, JOSD2, KCNA4, KCNG4, KCNJ3, KCNN1, KCNN4, KCNQ5, KCNT2, KCNV1, KDF1, KDM2B, KDM4C, KDM4E, KDM5C, KDM7A, KEAP1, KHDC4, KIAA0825, KIAA1210, KIDINS220, KIF16B, KIF21A, KIF4A, KIF5A, KIR3DL3, KLHL1, KLHL24, KLK3, KMT2D, KMT5A, KNL1, KRAS, KRTAP6-3, KY, LAMA3, LAMA5, LAMC1, LAX1, LBH, LCN10, LCOR, LCP2, LPIN1, LRP1B, LRP2, LRRC4C, LRRC53, LRRC61, LRRC75B, LRRTM4, LRTM2, LTBP3, LYST, MACROD1, MAGEB3, MAN1A1, MAP1S, MAP3K21, MAP6, MAP7D3, MARVELD2, MAST1, MATK, MCM10, MCM3AP, MCM9, MDN1, MED12L, MED13, MED16, MELTF, MGA, MGAT3, MMEL1, MREG, MROH2B, MRTFB, MS4A1, MTHFR, MTMR11, MTO1, MUC13, MUC16, MUC6, MVP, MYBPC2, MYH1, MYH3, MYLK2, MYO15A, MYO18B, MYO1B, MYO9B, MYOF, MYOM1, NAGA, NBAS, NCKAP1L, NCKAP5, NCOR2, NDOR1, NDST4, NDUFAF3, NFASC, NFE2L2, NLRP3, NLRP4, NLRP7, NMS, NOL4, NOMO1, NONO, NOP9, NOS3, NOTCH1, NPAP1, NPHS1, NR5A2, NRAP, NREP, NRP1, NRXN2, NRXN3, NSUN6, NTSR2, NUFIP2, NUP133, NUP153, NUP205, NUP214, NUP98, NUTM1, OGT, OPN4, OR10G2, OR11H7, OR2B3, OR2L3, OR2V2, OR6B1, OR8B2, OTOGL, OVCH1, P2RY10, PAM, PANK3, PAPLN, PAQR3, PAX6, PCCA, PCDH11Y, PCDH17, PCDH9, PCDHA2, PCDHB11, PCDHGB1, PCDHGB2, PCDHGC5, PCF11, PCNT, PCNX1, PCSK4, PDZRN3, PEAK1, PEG3, PGAM5, PGM2L1, PHC3, PHGDH, PHIP, PIEZO1, PIGK, PIK3AP1, PIK3CA, PIKFYVE, PITRM1, PKHD1, PLCB3, PLEC, PLEKHG4B, PLPP3, PLXNA1, PLXNA2, PLXNC1, PM20D2, PMS1, PNCK, PNPLA5, POGZ, POLN, POLR1B, POLR3C, POM121, POP1, PPEF2, PPFIA2, PPP1R12A, PPP1R15A, PPP1R18, PRAC1, PRDM2, PRDM9, PRDX4, PRIM1, PRIMPOL, PRKAA1, PROKR2, PRPF39, PRR5L, PRRC1, PRRC2B, PRRT3, PRSS1, PRUNE2, PSD3, PTCD2, PTCHD1, PTEN, PTGR1, PTPA, PTPN13, PTPN21, PTPRH, PTPRZ1, PXDNL, PXN, PZP, QSER1, RAB11FIP1, RAB6B, RABL6, RANBP17, RARG, RASAL3, RAVER1, RB1, RBM15B, RBM39, RBMXL2, RC3H2, RCBTB1, RENBP, REP15, REV3L, RGL1, RHOJ, RIBC1, RNASEH2C, RNF123, RNF128, RNF186, RNF220, RNF5, RPAP1, RPS6KA1, RUSC2, RXFP1, RXFP4, RYR1, RYR2, SALL3, SAMD4A, SCAND1, SCIN, SCN11A, SCN4A, SCN7A, SDK1, SDK2, SEC14L4, SEC14L5, SEC24C, SEC31A, SELENON, SEMA4D, SEMA4F, SERPINA4, SETD1B, SETD5, SH2D5, SH3BP4, SH3RF2, SHANK1, SHB, SIGLEC1, SIM1, SKIC2, SLC13A2, SLC1A4, SLC25A28, SLC25A32, SLC26A5, SLC2A11, SLC2A8, SLC43A3, SLC4A10, SLC4A7, SLC5A1, SLC5A5, SLC5A6, SLC60A1, SLC6A1, SLC6A3, SLC6A6, SLC9A9, SLCO4A1, SLFN13, SLFN5, SLITRK3, SLK, SLX4IP, SMC2, SMO, SNTA1, SOBP, SORCS1, SORL1, SOX15, SPARCL1, SPATA16, SPDEF, SPPL2C, SPRED3, SPTB, SPTBN1, SPTBN2, SRL, SRRT, SSH3, ST8SIA6, STK11, STOML1, STRADA, STXBP5L, SYMPK, SYTL5, TACC2, TACC3, TANC1, TBC1D31, TBX22, TBX5, TDRD6, TEKTL1, TENM4, TET2, TEX11, TFAP2D, TGFBR2, THOC6, THSD7A, TJP2, TK2, TLR4, TLR7, TM6SF2, TM9SF2, TMEM117, TMEM154, TMEM201, TMEM63B, TMPRSS5, TNFRSF8, TNFSF14, TNFSF4, TOR1A, TP53, TRAM2, TRAPPC2L, TRIM3, TRIM66, TRIML1, TRMU, TRPC1, TRPC5, TRRAP, TSGA10, TSHZ2, TSNAXIP1, TSPAN10, TSPAN33, TTC3, TTC34, TTC7B, TTF2, TTLL4, TTLL5, TTN, TUBGCP5, TVP23B, TXNIP, TXNRD3, UBA2, UBA7, UBAP2L, UBE2I, UBQLN4, UIMC1, UMOD, UNC13B, UNC13D, UNK, USH2A, USP14, USP2, USP33, USP44, USP53, UTP6, UTS2R, VANGL2, VIRMA, VPS41, VSTM2A, VWA3B, WASF3, WDFY4, WDR19, WDR6, WDR81, WDR87, WFS1, WLS, WNT8B, XIRP2, XPO1, ZBED11, ZBTB11, ZBTB42, ZCCHC18, ZEB1, ZFP64, ZIC1, ZIC4, ZKSCAN8, ZMYM6, ZMYND8, ZNF106, ZNF134, ZNF266, ZNF280A, ZNF287, ZNF317, ZNF322, ZNF366, ZNF385A, ZNF462, ZNF490, ZNF518B, ZNF521, ZNF527, ZNF589, ZNF613, ZNF662, ZNF674, ZNF688, ZNF71, ZNF764, ZNF850
